Paper: PMC11832889
Gene lists read by software from the paper's tables and supplementary files (Rummagene). Names were converted to human gene symbols, whatever the organism studied; row order is not kept.

Column: 41598_2025_Article_89992.nxml-Table_1-Number
Genes (7): C3 F3 F2 C5 F5 C2 C4A
